Paper: PMC6036325
Source: Rummagene, which extracts columns of genes from supplementary tables. Genes are given as human symbols even where the study used another organism, and not in the table's order.

Column: ol-16-02-2344.nxml--Gene_symbol
Caption: arrest deficient-like 1 (MAD2L1) and polo like kinase 1 (PLK1). Of these hub genes (**Table III**)  Hub genes and rank of degreesaCDK1PLK1AURKBCDC20BIRC5BUB1BPCNACENPAMAD2L1
Genes (9): BIRC5, BUB1B, AURKB, PCNA, MAD2L1, CDK1, PLK1, CDC20, CENPA
